Gene lists read by software from the paper's tables and supplementary files (Rummagene). Names were converted to human gene symbols, whatever the organism studied; row order is not kept.

Genes (31): ADAM29, AQP4, ARHGEF5, ATF7IP, BARX2, CCDC88C, CDKN2A, CDYL2, CHST9, EBF1, ESR1, FGFR2, FOXQ1, KLF4, LSP1, MAP3K1, MRPS30, NRIP1, NTN4, PEX14, PTHLH, RAB3C, RANBP9, SLC4A7, TENT5A, TET2, TGFBR2, TNP1, TOX3, ZMIZ1, ZNF365
Column: bcr3678.nxml--Genes_in_or_near_region
Caption: current study and their pooled estimates with previous GWAS studies are displayed in Table **2**  The rare allele frequencies of 51 single nucleotide polymorphisms (SNPs) in breast cancer patients and control subjects and their association with risk of breast cancer, The Singapore Chinese Health Study, 1993 to 1998PEX14PTPN22/BCL2L15/AP4B1/DCLRE1B/HIPK1FCGR1BINHBB-METAP1D/DLX1/DLX2TNP1‡DIRC3ITPR1/EGOTSLC4A7TGFBR2TET2ADAM295p12 (intergenic)MRPS30MAP3K1‡RAB3CEBF1FOXQ1†ECHDC1/RNF146RANBP9FAM46AESR1ESR1‡ARHGEF5RPL17P338q24CDKN2AKLF4ZNF365ZNF365‡ZMIZ1FGFR2‡FGFR2LSP1DKFZp761E198/OVOL1/SNX32/CFL1BARX2ATF7IPPTHLHNTN4PAX9/SLC25A21CCDC88CTOX3CDYL2MIR1972-2/FTOAQP4‡CHST9C19orf61:KCNN4:LYPD5:ZNF283NRIP1

Genes (32): ADAM29, AP4B1, ATF7IP, BARX2, CCDC88C, CDYL2, CHST9, DLX2, EBF1, ESR1, FGFR2, FOXQ1, FTO, INHBB, ITPR1, KLF4, LSP1, MRPS30, NRIP1, NTN4, PAX9, PEX14, PTHLH, RAB3C, RANBP9, SLC4A7, TENT5A, TET2, TGFBR2, TOX3, ZMIZ1, ZNF365
Column: bcr3678-S1.xlsx-Suppl_Table1-Gene
Caption: The ORs of the 5**1**  Additional file 1: Table S1The corresponding individual and pooled ORs from published GWAS studies for 51 SNPs. This table presents the individual and pooled ORs, as well as FDR-corrected P-het of each SNP from published studies. The pooled ORs for each SNP were obtained from published studies only  Click here for file

Paper: PMC4095592
